Source: Rummagene, which extracts columns of genes from supplementary tables. Genes are given as human symbols even where the study used another organism, and not in the table's order.

Genes (92): WDR41, KCNS3, ROM1, ANKFN1, AGXT, ARFGEF2, LRMDA, INTS12, TRIM71, MICAL3, MCL1, LMNB1, BOP1, BMP6, RORA, MAP2, ZKSCAN8, DLG1, ARID5B, DOK7, CLIC6, CCDC91, MYPN, HDAC9, H4C5, SKI, LINC02210-CRHR1, FBXL20, POU5F1, FAM13A, ASPSCR1, FOXP1, HLA-DRB1, MECOM, BOK, SLC17A4, C8orf34, GDF5, NPNT, LRRIQ1, HLA-DQB1, NFE2L2, TIAM2, PTHLH, NPAS4, SUSD5, SKAP2, FGF10, COL8A1, TNS1, AP3B1, BRAF, RIN3, QSOX2, PTCH1, SYNE1, IFT38, MUSK, ADGRG6, PIK3C2B, HTRA1, PRDM11, IGF2BP3, PCLO, TGFB2, MFAP2, GLDN, DCC, PIEZO1, ZGPAT, TEAD1, HHIP, SUCLG2, FHDC1, AGPAT1, ATAD5, EFEMP1, LIN28B, AGMO, STK25, ARL15, AGER, SEC24C, LRBA, SMURF2, ID4, USP14, RAD9A, MAPT, EBF1, ERC1, VRTN
Column: 41467_2019_13855_MOESM5_ESM.xlsx-Supplementary_Data_3_-_FVC-Nearest_Gene
Caption: the main discovery analysis and after excluding individuals with potential blow acceptability issues (Field **3**)  Supplementary Data 3

Genes (86): PILRB, PPARGC1A, WNT3, MARCHF3, USP35, SPTBN5, HLA-DQB2, ADAM33, FBXO38, ANAPC13, HLA-C, ZKSCAN1, MFAP2, ZFP57, PRXL2A, VARS2, CENPW, HDAC9, RREB1, BSCL2, IFT38, UQCR10, TAP2, TCF21, CPD, ITGA2, HLA-DPB1, MSL1, RHOBTB3, CENPP, TYRO3, RBM6, PABPC4, KLHL27, DNAH5, DISP2, HHIPL1, MICA, DMPK, RELT, HLA-DQB1, HLA-DPA1, MAPKBP1, ISCA1, GOLPH3L, NLRC3, IL33R, C1GALT1, ARNT, HLA-DRB5, UQCC1, ATP2A3, MUC21, SECISBP2L, CAMK1D, DDR1, ATP6V1G2, ROM1, AZGP1, SFTA2, TSPAN14, OGN, TRIM4, SSR1, NOL8, MRPS21, NARS2, ASAH1, DYDC2, PLEKHM1, CEP63, CDSN, USP14, MAPT, PSORS1C1, ABT1, MDM4, HLA-DQA2, C5orf63, JMJD7, HSPA4, TEFM, CCDC163, THSD4, CDK12, LTK
Column: 41467_2019_13855_MOESM9_ESM.xlsx-Supplementary_Data_7_-_eQTL-Gene
Caption: FEV1/FVC based on lung tissue gene expression data from the Laval biobank35 (Supplementary Data **7**)  Supplementary Data 7

Genes (41): ZGPAT, MCL1, HLA-DRB1, RSRC1, EBF1, SLX4, LHX3, SKI, FOXP1, INTS12, HLA-DQA1, HS3ST3A1, BOK, HOXC9, ZFP57, TRIM71, TBX2, NPAS4, MYPN, C8orf34, CACNA2D3, ERC1, TEAD1, RIN3, HLA-DQB1, BMP6, MAB21L4, HHIP, SDHB, KCNS3, ASPSCR1, CCDC91, ADAMTS10, GDF5, PTCH1, WNT4, CLIC6, FHDC1, SEMA3D, EFEMP1, LINC02210-CRHR1
Column: 41467_2019_13855_MOESM8_ESM.xlsx-Supplementary_Data_6_-_FVC-nvs-Nearest_Gene
Caption: 5 × 10−8, replication P < 0.05; LD r2 < 0.05 within 10,000 kb, 1**6**  Supplementary Data 6

Genes (77): FHDC1, MICAL3, SPATA9, ADAMTSL3, HLA-DQA2, ANTXR1, KCNQ5, SYN3, HSD11B2, NTN4, CERS6, TMEM14C, MEGF6, SPMIP8, GSTCD, AGER, RREB1, RASGEF1C, ZSCAN21, RARB, PTCH1, HMCN1, HTR4, EEFSEC, HLA-A, MICB, ITPK1, NPNT, MMP15, SH3GL3, SCARF2, GLIS3, CHRM3, IL33R, C6orf15, RRP15, BTC, SSH2, DNER, PCP4, HLA-DQA1, FAM227B, TSHZ3, ISX, ASTN2, KRTCAP2, LTBP4, KCNS3, MICU3, OR2B8, ZMAT5, ARHGEF38, TMEM267, HLA-DQB1, HLA-B, FAM13A, SMAD3, ADAM19, CFDP1, MTCL1, TGFBR3, FBXL22, ANKS1A, LMNB1, ITGA1, CPD, NTM, BACH2, ARMC2, STK25, ADGRG6, ADRB2, TET2, TBC1D22B, HLA-DPA1, CISD3, THSD4
Column: 41467_2019_13855_MOESM7_ESM.xlsx-Supplementary_Data_5_-_FF-nvs-Nearest_Gene
Caption: Supplementary Data 5

Genes (124): AFF3, MCL1, FBXL20, ID4, SLC2A2, PIK3C2B, KCNS3, RSRC1, LHX3, IPO8, LINC02210-CRHR1, ANKS1A, ITPK1, ST3GAL6, HORMAD2, DGKB, SLC17A4, GJA1, WNT4, SH3GL3, ROM1, BMP6, HTRA1, CCDC91, ATAD5, GLIS3, ANKFN1, INTS12, QTRT1, NCALD, JMJD1C, TNS1, TBC1D22B, RORA, ADRB2, WWP2, RAD9A, PRDM11, TMEM14C, EFEMP1, AFAP1L1, BTC, POU5F1, FOXP1, TMEM267, FLOT1, MECOM, CARMIL1, DLG1, STX1B, KY, TSPAN9, SLX4, TRIP11, TET2, IVD, MSRB3, ADAM19, MYPN, HLA-B, ZGPAT, SYNE1, C1GALT1, ZMIZ1, TRIM71, CACNA1D, LRRC45, ADAMTSL3, HLX, CAMK2G, NPNT, PDZRN3, LRMDA, TEAD1, MTCL1, BMAL1, SUCLG2, ASPSCR1, NFE2L2, ARHGEF38, HDAC9, FHDC1, RBFOX3, THSD4, LIN28B, C8orf34, C6orf15, WWOX, RIN3, ITGB8, ARL15, ASTN2, EML4, ARMC2, HLA-DQA1, EYA2, KCNK2, PIEZO1, VRTN, LMNB1, HTR4, GDF5, STK25, SLC44A4, LLGL2, MICAL3, COL8A1, RBM4, ARHGEF17, RAB5B, HLA-DQB1, HMGA2, CDC123, CYFIP2, BOP1, OTUD4, VWA7, KANSL1, EBF1, SKI, CHRM3, SLMAP, MAP2, IP6K1
Column: 41467_2019_13855_MOESM3_ESM.xlsx-Supplementary_Data_1_-_FEV1-Nearest_Gene
Caption: results of our GWAS in the UK Biobank, we identified 207 independent instruments for FEV**1**  Supplementary Data 1

Genes (167): THSD4, OR2B8, HMCN1, FHDC1, ADAM19, AKR1A1, ITPK1, CPD, NTM, HHIPL1, LMCD1, C1GALT1, SYN3, SLMAP, NTN4, HTR4, RPAP1, FAM171B, COL21A1, ZKSCAN1, MICB, COL8A1, RBFOX3, LTBP2, TMEM267, FBXO38, RUNX2, ADAMTSL3, LOX, HLA-DQB1, ANTXR1, MMP15, PPARGC1B, LMX1B, NSG2, RBMS3, ARHGEF38, ASTN2, TBC1D22B, PABPC4, TNS1, AGER, LTBP4, TUT7, SECISBP2L, UBASH3B, CALD1, GNB1L, MEGF6, ADRB2, IGF2BP2, CCDC69, DLC1, SEC11A, SLC30A10, MN1, SNRPD2, TSPAN3, CISD3, CAPZB, MFAP2, ADAM33, PRRC2A, ERC1, ADGRG6, SMURF2, SCUBE1, CRIM1, ENGASE, GJA1, PHB1, EVI5, HTRA1, RPS26, TBX1, CAGE1, TCF21, ARHGEF17, ITPR1, HLA-A, LMNB1, DNER, FRMD4A, SNRPF, CERS6, USP3, RERG, BACH2, PTCH1, BMF, EIF3E, HLA-DQA1, DENND2D, NPNT, EEFSEC, FGD6, MICAL3, SERTAD2, RARB, STK25, EHD4, TGFB2, RSPH6A, BTC, THOC5, GLIS2, ISX, TSHZ3, TIGD2, DMBT1, GATA5, RIPOR1, EFEMP1, TMEM14C, GSTCD, KCNS3, PCP4, ITGB8, KCNQ5, VGLL4, IL33R, THADA, PCM1, MUC22, TET2, SRFBP1, DYDC2, CDC123, MECOM, KRTCAP2, LTBP3, RARA, FAM227B, AFF3, TEKT5, GAB2, RING1, C6orf15, ZFP57, FEZF2, HOXC4, FAM13A, EML4, SLC2A2, DEFB136, LRMDA, CYFIP2, H3C7, RREB1, HLA-B, BCAS3, GLIS3, ITGA1, KLHL21, MICU3, TPPP, ARMC2, MRC2, SMAD3, CFDP1, SFTPA1, TGFBR3, ZMAT5, SCARF2, NCALD, MTCL1, CHRM3
Column: 41467_2019_13855_MOESM4_ESM.xlsx-Supplementary_Data_2_-_FEV1FVC-Nearest_Gene
Caption: Supplementary Data 2

Genes (48): TNS1, INTS12, CLIC6, LRMDA, CAMK2G, CENPP, HDAC9, ANKFN1, HTR4, SUCLG2, LINC02210-CRHR1, BMP6, TBC1D22B, SLC2A2, C8orf34, OTUD4, GLIS3, RIN3, ARMC2, WWOX, TRIM71, KCNS3, SKI, MYPN, PPARD, CHRM3, STK25, CCDC91, HLA-DQB1, FOXP1, WWP2, HLA-DRA, TET2, MICAL3, THSD4, MECOM, TMEM267, SH3GL3, AFAP1L1, FHDC1, CDC123, ADAM19, ARHGEF38, RSRC1, NPNT, MTCL1, ARFRP1, HLA-DQA2
Column: 41467_2019_13855_MOESM6_ESM.xlsx-Supplementary_Data_4_-_FEV1-nvs-Nearest_Gene
Caption: for unavailable variants, the final set of instruments consisted of 193 variants for FEV1, 1**4**  Supplementary Data 4

Paper: PMC6946810
